Source: Rummagene, which extracts columns of genes from supplementary tables. Genes are given as human symbols even where the study used another organism, and not in the table's order.

Genes (95): ACTB, ADAMTS6, AP2M1, AQP10, ARF6, ARHGEF26, ARL5B, ATP1B1, ATP6V1G2, ATP8B2, C11orf96, C1QTNF12, CAV3, CCDC134, CDH1, CETN1, CHADL, COMMD8, CTXN3, CUL3, DDX39B, DHX36, DIO3, DLL4, EBF1, ERC2, FOXN3, GARIN3, GRPEL1, H3C4, H4C8, HIC1, HMBS, HS2ST1, IL13, IMMP1L, LEKR1, MAGEB2, MCCD1, MIMS1, MON2, NECTIN3, NFIA, PCDHGA1, PCDHGA10, PCDHGA11, PCDHGA12, PCDHGA2, PCDHGA3, PCDHGA4, PCDHGA5, PCDHGA6, PCDHGA7, PCDHGA8, PCDHGA9, PCDHGB1, PCDHGB2, PCDHGB3, PCDHGB4, PCDHGB6, PCDHGB7, PCDHGC3, PCDHGC4, PCDHGC5, PELO, PHF5A, PHTF2, POFUT2, POLR3H, POMGNT2, PTPN12, PTPRT, RABGAP1L, RSBN1L, RTN4RL1, SAT2, SATB1, SERPINA9, SHB, SLC13A2, SLC25A47, SMDT1, TEF, THPO, TIPARP, TIPE2, TKT, TMEM60, TMEM64, TOB2, UGT8, VPS11, VRK2, WARS1, ZNF814
Column: NMO-38-e70469-s001.docx-7-Gene_ID; NMO-38-e70469-s001.docx-7-Gene_name

Genes (70): ALKBH3, AQP10, ARHGEF26, ATP10D, ATP1B1, ATP6V1G2, ATP8B2, COMMD8, CST9L, DDX39B, DHX36, DPH1, GSTO1, GSTO2, H2BC9, H3C8, HIC1, IL2RB, ITPRIP, LEKR1, LTA, MCCD1, MICB, MON2, NFKBIL1, NOX3, OVCA2, PCDHGA1, PCDHGA10, PCDHGA11, PCDHGA12, PCDHGA2, PCDHGA3, PCDHGA4, PCDHGA5, PCDHGA6, PCDHGA7, PCDHGA8, PCDHGA9, PCDHGB1, PCDHGB2, PCDHGB3, PCDHGB4, PCDHGB5, PCDHGB6, PCDHGB7, PCDHGC3, PHTF2, POMGNT2, PTPRT, RNMT, RSBN1L, RTN4RL1, SCNN1D, SHB, SLC25A51, SMARCA1, SMG6, SPHKAP, SPRED1, TEF, TFB1M, TMEM60, TMEM64, TOB2, TP53TG3, TP53TG3B, TP53TG3C, UGT8, ZC3H7B
Column: NMO-38-e70469-s001.docx-8-Gene_name

Genes (81): AAK1, AASDHPPT, ACO2, AGER, AGT, AP2M1, AP3B2, ARHGAP22, ARHGEF26, ARPC4, ATF3, C2, CAB39L, CCDC144A, CCDC146, CCDC50, CCL3L1, CDH18, CEACAM1, COL5A1, CPEB1, CTXN3, DCAF4L1, DCSTAMP, DENND1B, DHX36, DPEP3, DPH1, DRC3, ETFDH, FADS1, FAM124B, FAM131A, GPR142, HMBS, IER3, IFT80, ITGAV, KLHL24, L3MBTL2, LRRC45, LTA, MAB21L1, MINK1, MXD4, NPHP3, NTMT1, NUDT3, OPN1SW, PDSS2, PIDD1, PIGK, PLA2G4B, PLEKHF2, POLR1F, PRDX6, PREPL, PTGES, QTGAL, RGS7BP, RRAD, RSPO3, SENP3, SERP1, SERPINA11, SLC37A4, SLCO1C1, SNX8, SPHKAP, SPRED1, TASOR, TRAF4, TTLL9, UAP1, VPS11, WBP2NL, XRCC6, YIF1A, ZC3H7B, ZNF69, ZNF79
Column: NMO-38-e70469-s001.docx-9-Gene_name

Genes (50): ACSL6, ANO7, AP2M1, ARHGEF26, ATP13A4, BLOC1S2, C4orf33, CD68, CDHR1, CENPX, CLEC7A, DESI1, DHX36, DVL3, FMO3, FSIP2, GATM, GRK4, GRPEL1, HMBS, L3MBTL2, LFNG, LRIT2, LRRC25, MAGEF1, MEI1, MRPL20, NPHP3, P2RY14, PLEKHD1, POMGNT2, PTGES, QTGAL, RABGAP1L, RDH13, RSBN1L, SAT2, SERPINA11, SLC22A5, SOX15, SRGAP3, SRR, ST6GALNAC2, STRN3, TATDN2, THUMPD3, TNFRSF10A, VPS13C, ZNF417, ZNF586
Column: NMO-38-e70469-s001.docx-10-Gene_name

Paper: PMC13680535
